Paper: PMC4192369
Gene lists read by software from the paper's tables and supplementary files (Rummagene). Names were converted to human gene symbols, whatever the organism studied; row order is not kept.

Column: 12864_2014_6514_MOESM1_ESM.xlsx-Sheet1-Additional_file_1_Genes_with_significant_p-value_p_0_05_influencing_hippocampus_weight_in_BXD
Caption: 42 genes which were significant in mouse are all within a QTL on chromosome **1**  Additional file 1: Genes with significant p-value (p ≤ 0.05) associated with hippocampus weight in BXD. A table showing the human homologue gene symbols for all the mouse genes with a genome wide p-value ≤ 0.05 for hippocampus weight in BXD, showing their unadjusted p-value in human. (XLSX 11 KB)
Genes (39): ALDH9A1, ANKRD45, ASTN1, CACYBP, CENPL, COP1, DARS2, DDR2, FAM78B, FASLG, HSD17B7, KLHL20, LMX1A, LRRC52, MGST3, MRPS14, NOS1AP, NUF2, OLFML2B, PAPPA2, PBX1, PIGC, PRDX6, RABGAP1L, RC3H1, RGS4, RGS5, RXRG, SERPINC1, SH2D1B, TMCO1, TNFSF18, TNFSF4, TNN, TNR, UAP1, UCK2, UHMK1, ZBTB37
